Paper: PMC11515369
Gene lists read by software from the paper's tables and supplementary files (Rummagene). Names were converted to human gene symbols, whatever the organism studied; row order is not kept.

Column: 12884_2024_6907_MOESM1_ESM.xls-Overlap-eQTL_cis_correlated_mRNA_geneID
Genes (16): AK1 ARHGEF19 FMOD LCA5L MRPS9 MYCBPAP NDUFC1 NET1 OLFML2B RASSF9 SETD5 SMC5 TADA2B TNFSF10 TRPM2 ZDHHC18

Column: 12884_2024_6907_MOESM3_ESM.xls-Sheet1-Unnamed_31
Genes (114): AADAT ABCA5 ABHD18 ACAD9 ACBD5 ARL4C BMP2K CCDC60 CD44 CFAP54 CIB2 CRELD1 CSE1L CTU2 CUBN CWF19L1 DDIAS DENND6A DNAJB14 DYNLT2 ENTPD6 EOLA1 EPB41L5 ERI1 ERP27 ETNK1 FAM168A FAM219A FITM2 FKRP FXYD4 GAREM2 GAS2 GIGYF1 GPAT3 GYG1 HLA-F HLA-G HMCES HOXA2 HOXD3 ID4 IDNK IGFL2 INO80B KIAA0513 KIAA0930 KIF20B KLF7 KRT18 LCN12 LGALS3 LIN54 LYRM2 MAN2C1 MAP1LC3A MARCHF10 MOB2 MSH6 MYOM1 NDRG4 NEFM NET1 NREP NT5DC1 PEG3 PLA2G15 PLEKHA3 PPDPFL PRKRA PROCA1 PTK6 RACK1 RHBG RIT2 RNF223 RPIA RPS6KA1 SAXO6 SDCBP SFXN4 SHF SHTN1 SLC16A1 SLC26A1 SLC45A4 SLC60A2 SMARCAL1 SNRPD3 SPAG1 SRPK2 ST6GAL1 SULT4A1 TATDN3 TBC1D4 TGOLN2 THUMPD3 TLNRD1 TMEM163 TMEM223 TMEM63B TP53I13 TRAF3IP3 TRIM66 UBXN7 USP22 UTP18 WNT5B YWHAZ ZBTB35 ZFP2 ZFP28 ZNF474 ZNRF3

Column: 12884_2024_6907_MOESM4_ESM.xls-Sheet1-Unnamed_31
Genes (214): AADAT ABHD3 ACKR3 ADAMTS18 AK1 AMER1 ANKRD33 ANO5 AOAH AP4E1 ARHGEF19 ASTE1 ATIC BBX BCAS4 BMP2K BSCL2 CAMK2N1 CARD11 CCDC134 CD9 CEACAM21 CHRNA7 CHST8 CLDN11 CLTC CPNE1 CRAT CRHR2 CROT CUX2 CYB561 CYP4F11 DDHD1 DDR2 DDX51 DENND11 DHX36 ECD ELOC EMC1 ENOX1 EOLA1 EPM2A ERCC3 ERI1 ERP27 ETNK1 EVA1B FAAH FAM20C FAM53B FILIP1 FMOD G6PC3 GCAT GIGYF1 GNGT2 GPAT3 GPRC5A GTF3C1 HEATR6 HELB HEXD HLA-G HMGA2 HOXA2 HOXD3 ID4 IDNK IER3IP1 IGFL2 INO80B JAK1 KANSL1 KCNIP3 KCNJ16 KHDRBS3 KLF7 LCA5L LGALSL LIF LILRA4 LIN54 LONP2 LOX LY75 MAN1B1 MAN2A2 MAP2 MAP6 MGAT5B MLST8 MMEL1 MMRN1 MRPS9 MYCBPAP MYOM1 NAIF1 NAPB NBN NCK2 NDUFC1 NEIL2 NET1 NFXL1 NPY4R NSFL1C NSG1 NUAK1 NUDT10 OLFML2B PACSIN3 PCNX3 PEX11G PHGDH PIGQ PIGZ PKIA PLEKHA3 PLPP3 PPDPFL PRDM6 PRKRA PRRX1 RAE1 RASL11B RASSF9 RBSN RC3H1 REEP1 RGS7 RIMS1 RIPK1 RIT2 RNF157 RPA3 RPIA RPS27L RUFY3 S1PR1 SAXO6 SCAI SCIMP SETD5 SFTPD SFXN2 SFXN4 SGCE SHLD2 SHTN1 SIM2 SLC1A3 SLC25A48 SLC28A2 SLC37A4 SLC45A4 SLC60A2 SLC9A3 SLC9A8 SMARCAL1 SMC5 SMG5 SMPD3 SNAP25 SPAG1 SPRTN SS18L1 SULF2 SULT4A1 TADA2B TATDN3 TGM3 TGOLN2 THEM6 THUMPD3 TIAM2 TMEM120B TMEM127 TMEM163 TMEM223 TNFSF10 TRAF3IP3 TRAP1 TRAPPC12 TRIO TRMT61B TRPM2 TTC9 TTC9C TUBB2A TWSG1 UBXN7 UFD1 UPRT USP10 USP22 VEZT VIPR2 VSTM2A WDPCP WNT5B ZBTB14 ZDHHC18 ZFP2 ZFP28 ZNF143 ZNF232 ZNF474 ZNF516 ZNF646 ZNF681 ZNF728 ZNF839

Column: 12884_2024_6907_MOESM5_ESM.xls-Sheet1-Unnamed_31
Genes (149): ABHD18 ABHD3 ACTR10 AK1 AMER1 ARHGEF19 ARL5B ASNSD1 BMP7 C2CD5 CCDC60 CEACAM21 CIAO1 CLTC CSGALNACT2 CTU2 CUL2 DARS2 DCAKD DDIAS DDN DDR2 DENND4B DHX36 DIRAS3 DNAJB14 ECD EFCAB12 EML4 ENTPD6 EOLA1 ERGIC3 ERI1 EZH2 FAAH FAM20C FAM53B FBXO28 FKRP FMOD FOXO6 FRAT2 FRMD7 FXYD4 GAREM2 GAS2 GPR37 GPRC5A GPSM2 GYG1 HDAC5 HEMK2 HOXA2 HOXD3 IGFL2 IL2RA IZUMO1 KIAA0513 KIAA0930 KLRG2 KRT18 LCA5L LCN12 LIN54 LRFN2 LXN LY75 MALRD1 MAT2B MFAP3 MIGA2 MRPL12 MRPS9 MTSS1 MYCBPAP MYEF2 MYOM1 NBN NDRG4 NDUFB1 NDUFC1 NET1 NIF3L1 NREP NUP107 NUSAP1 OBI1 OLFML2B OSBPL9 P2RY14 PARPBP PEDS1 PEG3 PKDCC PLA2G15 PLEKHA3 PNKD PPFIA1 PROCA1 PRSS23 PTGER3 PTK6 RASSF9 RCBTB2 RHBG RIPK1 RIT2 SBF2 SDC3 SDCBP SENP6 SETD5 SFXN2 SGK1 SLC26A1 SMARCAL1 SMC5 SPAG1 TADA2B TBC1D4 TBX6 TES THUMPD3 TMEM143 TMEM167A TMEM223 TMEM38B TMEM63B TMEM9 TMEM91 TNFSF10 TOP3A TRAPPC6A TRIM66 TRIM69 TRPM2 TTC32 UBR5 USP22 WNT5B XPO4 ZDHHC18 ZNF175 ZNF414 ZNF492 ZNF550 ZNF578 ZNF681 ZWINT

Column: 12884_2024_6907_MOESM6_ESM.xlsx-Sheet1-GeneSymbol
Genes (5): CRB1 CSNK1D RASSF6 SMAD1 TP73
